Paper: PMC12213670
Gene lists read by software from the paper's tables and supplementary files (Rummagene). Names were converted to human gene symbols, whatever the organism studied; row order is not kept.

Column: main.nxml-Table_2-Gene
Genes (6): ASXL1 CREBBP RET SETBP1 SRSF2 TET2
